Gene lists read by software from the paper's tables and supplementary files (Rummagene). Names were converted to human gene symbols, whatever the organism studied; row order is not kept.

Genes (953): PABPC3, SYNGR1, GPR173, CDC14B, CIAPIN1, PHLPP1, CLDND1, PTGR1, TMEM87A, INSM1, SSBP3, DUSP26, ANLN, ARAP2, PLCL1, CFC1, MAN1C1, BCHE, LIMCH1, SASH1, TFEC, KAT2B, DNAJC5, PNISR, BEGAIN, HAUS6, PI4KA, GRIN2D, SRRD, NAT14, APBA1, ITPR2, DPYSL4, SPIRE2, EME2, SLC1A6, FOXA2, LSM4, SLC31A2, SPOCK1, ZNF302, FRYL, ATP2A3, MAF, INTS13, SLC12A6, MTFR2, KIF3C, STYK1, HCRTR2, RBM4, ZFP36L1, GRM3, RPL27A, ZNF821, TTC9B, TCF4, GLTP, GNA13, MSH6, USP1, ZCRB1, DMTN, RGS11, KANSL3, MAP4K4, CREB3L1, PPP4R3B, SMAD1, PVR, FGF1, RTN2, HSPA6, TIPRL, TSPOAP1, TMEM50A, CHD3, TVP23A, FBXO41, CDC25A, PRRG1, NISCH, NR4A2, CLCA4, NPL, KMT2C, EVI2A, MOB1A, YBX1, FABP7, ZFP69B, HRAS, ATCAY, SCAF11, N4BP2L2, STXBP3, ECHDC1, SYNM, PTPRK, RIMS2, PGM2L1, EPS15L1, DLG3, CDKN1C, ASIC2, GPM6B, GJD3, CACNA1G, MAPK8IP3, CDON, PDXK, USP38, UBXN6, RAB40C, MATN3, CBR1, CNOT6L, DIPK1B, STAG2, SATB1, EPB41L1, NEBL, CX3CL1, PTPRD, SUSD4, NIPBL, ENPP1, KHDRBS2, ERMN, LRRC55, CEP350, DPP6, CLCN5, MFAP3L, GSS, SLCO3A1, PDE4D, NEK7, ZNF587, MPPED2, RAPH1, NOCT, CSMD1, ENTREP2, SALL1, CABYR, BMAL2, PPM1D, NCAM2, KCNB1, ANTXR2, BSN, ARMC9, HR, PCIF1, CNKSR3, PNMA6A, KLHL29, HACD4, RBFOX2, PCNX2, ANO10, RNF10, RALGAPA1, ANK1, CYP2S1, SLC44A5, SNX9, FOXC1, MOB3B, AMIGO1, WIPF1, NPC1, HCFC1R1, KCNMA1, PIANP, B2M, ZBED8, NECAB3, FOLH1, JMJD4, HCN3, ARL6IP6, MANEA, ARHGAP29, MAMDC2, MOG, MED13, PAX7, DPYS, UNC13C, MAPK8IP2, PAQR8, MYT1, SLF2, ENPP4, PKNOX2, CACNA1A, SGK3, CBLN1, CRIPT, PHIP, PLXNA1, CACNA1E, ATL3, PLBD2, SERP1, CLSTN2, TUBGCP4, USP46, PSAT1, CRMP1, LARP7, NIN, CAPRIN1, RNF157, CNTN4, RDH12, CLCN6, RESF1, CALD1, FAR1, CFAP184, RAI2, C19orf12, EVL, KCNT2, FNTA, MEGF10, PRL, TBC1D12, SERBP1, VAT1, SHC4, CLIP3, PLEKHA8, CCDC32, LARGE1, MAST1, PLEKHA5, ARID4B, CDH19, CAPS, FGFR2, ORC6, FRMPD4, ADAM23, MAST4, NRN1, PTHLH, PRKCZ, RAB36, OBSL1, LBH, TTLL7, TMC5, HSD11B1, ASPA, FAM13C, RNF123, CMIP, CHD9, SPART, ZNF292, FRS3, WNT3, DGKH, CLTCL1, DNAJC30, POLR3A, ZNRD2, ZBTB1, INSM2, ILRUN, DHDDS, ARHGAP12, RASSF8, EPHA10, RHBDL2, PLA2R1, BAZ1A, ELAPOR1, CA2, CELSR1, JPH3, LIAT1, FBLN5, S100A10, LRRC73, CYP4V2, FOXN2, GEM, DENND2A, TRAPPC14, MORN4, FBXO31, FOXA1, RAB15, ELOVL7, STX6, SPCS3, TRIM2, PELI3, CNOT2, ISM1, JAKMIP1, CACNB3, FAM174B, HBP1, TSPAN8, FJX1, MTMR10, CAMKMT, CCNG1, PHYHIP, CALN1, CGGBP1, PLCD4, DLGAP2, SMC3, CHORDC1, ERBIN, MAST2, PHF3, FAM219A, CACNB4, TUB, STN1, SYT3, TMEM126B, PDZD7, RAB6B, H2AC6, NCS1, GIMAP2, CHST1, SLC2A13, AMER3, ENPP2, SNAP23, CNTN6, MAP1A, MRPL2, KCNJ12, SLC4A3, ZAR1, PRRX1, PTAR1, RNF125, TMEM123, SLC47A1, SRRM4, PPP2R5D, SLC8A1, KIF13B, ALKBH6, PITPNM1, HARS1, VXN, BCR, SPATS2, SERGEF, ZNF37A, GABRB1, PPP2R2C, RIMBP2, MESP1, COBL, ATP6V0A1, ADAM10, FSD1, ITPRID2, CAMK1G, PNMA8B, DEK, KLC2, SLITRK3, USP7, B4GALT6, DEAF1, CNTNAP2, VSTM2A, PYCR3, SLC35D3, RIIAD1, PTP4A2, TDRD5, SPHK2, ADAMTSL3, GNAO1, KCNAB2, AFF3, SIAE, MROH1, TEAD1, DRD2, BMI1, PPP1R3B, PPIH, KIF5B, PARP11, BBX, FNIP2, ATP13A2, GARIN1B, USP20, IRGQ, PTPRC, FAM86B1, MAP3K1, UFM1, ABCG4, MAN2A1, SLC45A1, RAP1GAP, ACTL6B, LYNX1, RBBP6, ZNF223, HCN4, FBXO16, IMP4, TRIM3, PCM1, NFE2L2, GLT1D1, SYPL1, REEP2, FAM107B, NOL4, PLPP2, CSMD2, ITGB1, GOLGA4, AKAP14, LPGAT1, CRYAB, TTC9, VPS54, ARK2C, NCAM1, ARHGAP21, EDIL3, DIRAS2, DLG1, MTCL1, ZBTB44, BRSK2, DPP7, BHLHE41, INSYN1, SERTAD2, NCAPG, HEBP1, IVNS1ABP, HECW1, FBXL16, PRKG1, TGFBR3, CDK16, ZNF684, SEZ6L, RAB11FIP4, B4GALNT1, MAVS, VGLL3, GLA, ABCA8, TWIST1, CP, CAMK2N2, KIFC2, ATF1, VEZF1, TASOR, CHST15, SLC25A16, MAPK12, PCDHB3, EFEMP1, DDR2, USP25, CACNA1B, ZDHHC18, SLC67A2, RHBDD2, KIAA0513, RUNDC3A, F5, SRA1, UNC5A, IL6ST, RHOJ, SLC7A8, PNN, NIPSNAP1, PELI1, LRRC58, PI4K2A, SNX25, LPAR1, FRMPD1, GRIN3A, TIMM22, BAX, UNC13A, ROCK1, SCN2B, MTDH, UNC5B, PABPC1, RAB9A, CHPF2, FNDC1, L3HYPDH, KALRN, DLEC1, MAP4K5, CBFB, RITA1, KLF5, ANKRD34A, SIN3B, GPRC5B, WLS, IQGAP1, DIPK2A, OTUD3, MYT1L, SLC13A5, WNT10B, ZNF12, RGS16, THY1, HK1, SEZ6L2, KMT5B, KATNB1, SEC11A, UNC45A, PPL, NFATC3, MLIP, RNF208, TFR2, UGT8, CFAP119, AJAP1, ANKRD12, RGS6, ELAVL2, LPO, ICE2, SLC8A2, PNMA3, ATP5F1D, GABPA, ARX, UBFD1, CORO2A, GABRA4, UBE2J1, MS4A7, PSMD9, CAT, NOS1AP, IRF2BP2, KDM5A, TTC39B, GNAI1, SPRY2, LCOR, KLHL13, NTN1, C6orf136, FAM149B1, MS4A6A, RSRP1, KNSTRN, TJP2, SMIM15, MSTO1, CADM3, PRKACA, GFOD1, HSD17B1, CALM3, MAP2K2, CFAP96, ABCB9, MOSPD2, CKAP4, ST3GAL1, CASKIN1, ELAVL1, BFSP1, DUSP10, AHNAK2, SV2B, TMEM243, COL12A1, ASB6, GKAP1, SMPD3, RMI2, ZHX2, HACD2, AMER2, RNF112, ARMH4, DISP2, PHF14, CLTB, KCTD12, RMND5A, EIF5B, PSIP1, GFRA1, AP1M1, STOML1, SLAIN1, HAT1, TMTC2, CHAC1, ACKR3, SPTBN2, SRGN, DGKQ, CAMK2B, TPI1, CYP2J2, HNRNPA2B1, RO60, SLC26A8, ZDHHC11, RTL9, FXYD7, KCNJ2, ZNF397, CDK20, CLDN1, BNC2, AMPD2, GDPD5, HOMER2, MITD1, ANKRD13C, PDE8A, FCHO2, KCNA6, DGKI, ATP6V0E2, FLT1, C10orf90, ORAI2, RABEPK, METTL14, AACS, CHD5, VCAN, FBLL1, FAM43B, RAB11FIP5, ARPP21, AP1S2, SNX32, PLEKHA1, STRIP2, AP5S1, THOC2, CYFIP2, SNCA, RNF138, FGFR1OP2, IRS1, TOM1L2, TMX1, BTRC, KCNS3, DOLK, SFT2D1, CNDP1, PCYT1A, CCDC137, SLC25A11, HPS5, RNF130, FAM13A, C18orf54, CABP1, RET, THEM4, LMO3, GRIN1, MBNL1, LRRTM1, LACC1, MARK4, AVPI1, PAK6, CAMKV, SLC30A1, NR3C1, PIGZ, IGFBPL1, TBC1D2B, DCLRE1C, MAP7, LPCAT4, CREG1, PSEN2, ENTPD6, SPRED1, IGFBP1, ENO3, MSI2, VPS53, SMARCD3, CEND1, ZCCHC17, GRAMD2B, TRAM1, TCF12, CPB1, PRXL2B, PPHLN1, FLYWCH1, RNASE4, NTSR1, CMTM6, SLC66A2, PARVB, PGP, TIMM8A, ANP32A, HNRNPH3, COPG1, NF2, SYT17, TWSG1, SIAH3, SYNCRIP, PGR, FAM120A, KLHL4, KANK1, OR2W3, SLC41A2, NUDCD2, TOP6BL, ZFHX4, HMCES, CSDC2, CPQ, ELFN2, QSER1, ADGRL1, RAB11FIP3, KIF5A, SLC44A1, GAB1, RELL2, CASP6, PADI1, ELF1, SRSF10, DIAPH2, NAPEPLD, KRCC1, PLEKHF2, SLC23A2, POLK, CELSR3, CEP170B, TKT, SCN3B, MOB1B, ZNF593, TGIF1, ANXA4, CES2, CHN2, CTNNA1, ZNRF1, C21orf91, SLC39A8, RIMKLA, LHFPL4, P2RX5, FDX2, ZNF573, P4HTM, CATSPERG, SGSM1, NDE1, CCDC88A, TMED5, SMURF1, SORT1, PPME1, RAB3A, RHOF, ACVR1C, SLC38A2, TANGO2, LAMP2, AGK, ACVR1B, LIPA, SMARCA5, ZNF174, SLC8A3, MYO1E, ATPAF2, SHISAL1, SAP30, DOCK5, SYNJ2, BCL7A, BTG1, STARD13, TAL2, DRP2, PTPRN, ICA1, STX1B, RAB26, RRP36, SIPA1L2, TACO1, GPR26, MAN1A1, GNB5, SMARCA4, TRPV2, KIF21B, NFIB, SEMA3G, MTUS1, FBXO44, QKI, SPTLC2, GPRC5A, FRMD5, PRRT1, MPND, CASP1, ARHGEF10, TFPI, PLCH1, ABCF3, SMC1A, NUDCD3, SLC7A4, ZNF24, CDIP1, PDIA6, MRTO4, ZNF680, TNFRSF21, CCDC82, ACAD9, PRPF38B, RNF13, RELN, GPR161, FST, ODR4, ARF3, MYOT, UBA6, EBF1, CAMSAP3, SAR1B, KLF3, LITAF, STMN1, PBX1, SCAMP5, CNNM2, NPM2, MXRA7, CARD8, PWWP2B, TRIM32, JPH4, ARHGEF11, MIMS2, CPM, SPP1, NAA15, MYO10, PIK3C2A, PRPF40A, LGALSL, RIMS3, KIAA0319, PRKAR1B, S1PR5, TSHZ2, FRMD4B, NCR3LG1, HSPA2, TRPV1, VIM, EPB41L2, ANKRD50, CDK14, ZNF644, CCDC184, SWAP70, GSK3B, PXK, LMTK3, UROS, CNTNAP1, SLC2A6, ATM, ZNF518B, SPTAN1, IQSEC3, RDX, CFI, RIMS4, CELF5, KTN1, GARNL3, SAP18, ARHGEF28, ST18, PAG1, HDAC6, RGS8, SOX6, FBXL15, PDS5A, CHSY3, RYBP, WNK2, GBF1, PLXDC2, RABGAP1L, ZGPAT, ZNF281, C10orf88, SMAD4, CTIF, ANGPT1, ADD3, CYP27C1, ZBTB20, STX1A, TRPC6
Column: pone.0128651.s006.xls-Sheet1-Unnamed_2
Caption: probe sets which displayed a fold change of ±1.50 or more are shown in **S6 Table**  Genes with altered expression level in the SN of PD donors compared to controls (BH-FDR<0.05, Fold change ±1.50)(XLS)  Click here for additional data file

Paper: PMC4472235
